Paper: PMC4684437
Source: Rummagene, which extracts columns of genes from supplementary tables. Genes are given as human symbols even where the study used another organism, and not in the table's order.

Column: v1.xml-Table_1-GENE
Genes (6): AHR, IDO2, IL10, STAT1, TDO2, TGFB1
